Paper: PMC8500748
Gene lists read by software from the paper's tables and supplementary files (Rummagene). Names were converted to human gene symbols, whatever the organism studied; row order is not kept.

Column: JHE2021-9591670.nxml--Notation; JHE2021-9591670.nxml--Feature
Caption: using cutoff.k function in R, and only the top 10 features are considered important. **Table 3**  Feature importance scoreF4F6_2F6_1F8F2F10F9F5_1F1F3F5_2F7F11
Genes (7): F11, F7, F9, F3, F2, F8, F10
